Source: Rummagene, which extracts columns of genes from supplementary tables. Genes are given as human symbols even where the study used another organism, and not in the table's order.

Genes (7): CD19 LAMP1 CXCR5 CD8A PTPRC CD4 CD40LG
Column: JMV-95-0-s001.docx-2-Marker

Genes (6): IL4 IL10 IL2 TNF IL6 IFNA1
Column: JMV-95-0-s001.docx-3-Marker

Paper: PMC9874655
